Source: Rummagene, which extracts columns of genes from supplementary tables. Genes are given as human symbols even where the study used another organism, and not in the table's order.

Genes (9): POPDC2 CFL2 PJA2 CSRP1 SYNM CNKSR1 TPM1 RBBP8NL HIP1R
Column: CNR2-5-e1557.nxml--Gene
Caption: mutation rate of each gene (Figure 6A). Among them, the mutation rates of RBBP8NL, HIP**1**  Mutation types and mutation rates of genesCNKSR1HIP1RCFL2TPM1CSRP1SYNMPOPDC2PJA2RBBP8NL

Paper: PMC9458504
